Paper: PMC7307230
Gene lists read by software from the paper's tables and supplementary files (Rummagene). Names were converted to human gene symbols, whatever the organism studied; row order is not kept.

Column: CAC2-40-273-s010.docx-0-Sensor
Caption: Supporting Information  Click here for additional data file
Genes (8): RPS16, PSMD1, RPS17, RPS23, RPS13, RPS19, RPS5, RPS26
